Paper: PMC11117452
Source: Rummagene, which extracts columns of genes from supplementary tables. Genes are given as human symbols even where the study used another organism, and not in the table's order.

Column: JCMM-28-e18398-s001.docx-5-Degree
Genes (30): CD2, IL7R, ITGB7, SKAP1, GZMA, PIK3R1, CCR6, ZAP70, RASGRP1, GZMK, TIGIT, IL10RA, CD3G, PTPRCAP, CD7, CD3D, TRAF3IP3, PVRIG, TBC1D10C, FCGR3B, CD96, CCR7, FYN, ICOS, CD247, PRKCQ, TRAT1, BCL11B, ITK, KLRB1

Column: JCMM-28-e18398-s001.docx-5-Betweenness
Genes (30): CD247, BCL11B, KLRB1, ALAS2, TBC1D10C, CD3G, CD96, RPL9, CCR7, BIRC3, HBD, AHSP, ICOS, BCL2L1, PTPRCAP, ZAP70, TRAF3IP3, ITK, TRAT1, GZMK, IL7R, TIGIT, GZMA, HBQ1, CD3D, CCR6, SLC25A39, BACH2, CD2, TMOD1

Column: JCMM-28-e18398-s001.docx-5-Closeness
Genes (30): ITGB7, CD247, CD96, SKAP1, PTPRCAP, ICOS, BCL2L1, TBC1D10C, BCL11B, CCR7, ITK, GZMA, CD3G, PIK3R1, ZAP70, FYN, PVRIG, IL10RA, KLRB1, IL7R, CD2, GZMK, FCGR3B, PRKCQ, TRAT1, CD3D, TRAF3IP3, CCR6, TIGIT, CD7

Column: JCMM-28-e18398-s001.docx-5-Intersection
Genes (20): TBC1D10C, GZMK, CD3G, KLRB1, TRAT1, TIGIT, CCR6, CD247, BCL11B, CD2, CD96, PTPRCAP, GZMA, ZAP70, CCR7, IL7R, TRAF3IP3, CD3D, ITK, ICOS
